Gene lists read by software from the paper's tables and supplementary files (Rummagene). Names were converted to human gene symbols, whatever the organism studied; row order is not kept.

Genes (97): HMGCR PTPN1 PPP2CA SLC6A3 NR3C1 CYP2D6 DRD3 HSD11B1 CNR1 PTGS2 PRKCE PPP2R5A HPSE CDK1 HTR6 ADRA2C IL2 METAP2 HTR2A TTL FGF1 AMY1A FDFT1 VEGFA LPAR2 PTGIR F2RL1 PPM1B RAP1A CYP17A1 TRPV4 AMY2A HSD11B2 PTPA ATP6AP1 PRKCH CXCR1 PTGER2 ADRA2A VDR STAT3 TRPV1 AR DRD2 PRKCQ TBXA2R PRKCB MMP9 SLC6A2 ADRA2B HTR2C PRKCD TERT IARS1 TLR9 VAV1 BCL2L1 EDNRA LPAR3 PTAFR CES2 PRKCA GLI1 MLNR PRKCG HTR2B GAA NPC1L1 ADRA1D ENPP2 LGALS3 LGALS4 FGF2 RORC DRD1 TYMS LGALS8 GLRA2 NR1H2 HSP90AA1 GLRA1 HTR1B NR3C2 KDR PTGER4 POLA1 ADORA1 ADRA1A ATP1A1 JUN PDE4D F2 LPAR1 NR1H3 PPP1CC CYP19A1 TACR2
Column: DataSheet_1.csv--Common_name
Caption: The original contributions presented in the study are included in the article/ **Supplementary Material**  Click here for additional data file

Paper: PMC9019927
